Paper: PMC6931108
Gene lists read by software from the paper's tables and supplementary files (Rummagene). Names were converted to human gene symbols, whatever the organism studied; row order is not kept.

Column: mmc2.xlsx-more_abund_in_Mi_than_Ni_filter-Gene_name
Caption: of infected cells (Minf versus Ninf; Figure 3C, yellow parts; Table 1; see also **Table S1**)  Table S1. Comparison of the Protein Enrichment between the Magnetic Fraction of Infected Cells (Minf) and the Non-magnetic Fraction of Infected Cells (Ninf) after Keyword Filtering (see STAR Methods), Related to Figure 3C, yellow parts.For the full protein list, see PRIDE repository PXD012825
Genes (691): A2M, ABCC1, ABCC3, ABCC4, ABHD16A, ACOT13, ADAR, ADCY9, ADNP, ADPGK, ADRA2A, AFG3L2, AGRN, AHCTF1, AHNAK, ALDH18A1, ALG2, ALYREF, ANKH, ANKLE2, ANLN, ANO10, AP2S1, APMAP, APOOL, ARHGAP5, ARL6IP5, ARMCX2, ARPC4, ARPC5L, ATAD1, ATP11C, ATP2B1, ATP2B4, ATP5MK, ATP6V0D1, AURKB, B4GAT1, BANF1, BAZ1B, BCAP31, BCAS2, BCL2L13, BET1, BOD1L1, BPHL, BRAP, BRD3, BRK1, BTN2A1, C8orf82, CALD1, CARMIL1, CASK, CAV1, CAVIN2, CBR4, CCDC127, CCDC134, CCDC47, CCDC51, CCDC86, CCNK, CD81, CD9, CDC42EP1, CDC50A, CDC5L, CDCP1, CDH13, CDH2, CDK5RAP1, CDS2, CEBPZ, CEMIP2, CENPF, CENPV, CEPT1, CGGBP1, CHAF1A, CHAMP1, CHCHD5, CHEK1, CHP1, CHTOP, CISD1, CLPB, CNNM3, CNPY2, CNTNAP1, COA7, COBLL1, COL12A1, COL15A1, COL7A1, COLGALT1, COMMD4, COMT, COQ6, COQ8B, COX17, COX6B1, COX6C, COXFA4, CPD, CPSF1, CPSF7, CPT1A, CRAT, CSTA, CSTF3, CTCF, CTDSPL2, CYB5A, CYB5B, CYB5R1, CYCS, DAPK3, DAZAP1, DCAF13, DCBLD1, DDB2, DDRGK1, DDX17, DDX18, DDX21, DDX28, DDX31, DDX5, DDX52, DDX56, DECR2, DEGS1, DERL2, DHCR24, DHRS1, DHRS7, DHRS7B, DIAPH2, DIDO1, DIMT1, DLG3, DNAJB12, DNAJC10, DNAJC3, DNMT1, DNTTIP2, DOCK1, DPM1, DPY19L1, EBNA1BP2, EBP, EFR3A, ELAVL1, ELOA, ELOVL1, EMC10, EMC4, EMC7, EMC8, EMD, ENY2, EOGT, EPHA2, EPHB4, ERAP1, ERBIN, ERLEC1, ERLIN1, ERMP1, ERO1A, ERP29, ESYT2, ETFB, F11R, FADS3, FAM162A, FAM234A, FAR1, FARP1, FARP2, FASTKD2, FASTKD4, FASTKD5, FBLL1, FBN1, FBXL18, FGF2, FIP1L1, FKBP11, FKBP14, FKBP9, FLOT1, FLOT2, FMR1, FN1, FNDC3A, FNDC3B, FOXRED1, FSTL1, FUBP1, FUNDC2, GATAD2B, GDAP1, GFER, GGCX, GK, GLT8D2, GLYR1, GNA11, GNAI1, GNAI2, GNAI3, GNAQ, GNAS, GNG12, GNG5, GNL2, GNL3, GOSR1, GOSR2, GPAA1, GPR107, GPX8, GRN, GRSF1, GTF2I, GTF3C3, GTPBP10, GTPBP4, GTPBP6, GUSB, HACD3, HACL1, HAX1, HCFC1, HDGFL3, HDHD3, HELLS, HMG20A, HMGA1, HMGB3, HMGN3, HMGN4, HMOX2, HP1BP3, HPDL, HS2ST1, HSD17B10, HSD17B12, HSDL2, HSPA13, HSPA5, HSPG2, HYOU1, ICAM1, ICMT, IGF1R, IGFBP4, IGFBP7, IGSF10, IGSF3, IL6ST, ITGA11, ITGB4, ITPR1, ITPR3, ITPRID2, JAGN1, KHSRP, KIAA1217, KIAA1671, KIF14, KIF20A, KIF4A, KIRREL1, KTN1, LACTB2, LAMA4, LAMA5, LAMB1, LAMTOR2, LBR, LCLAT1, LIMD1, LMNA, LMNB1, LMNB2, LPCAT3, LPGAT1, LRCH4, LRRC57, LRRC8C, LRRC8D, LRWD1, LSG1, LSM6, LY6K, LYAR, LYRM7, MAGT1, MANF, MAP7D3, MATR3, MAZ, MBD3, MBLAC2, MBNL2, MCFD2, MDC1, MEIS1, MESD, MET, METTL15, MFN1, MFN2, MGAT2, MGMT, MGST1, MIA3, MINPP1, MISP, MIX23, MKI67, MLEC, MMGT1, MOGS, MORF4L1, MPDU1, MPG, MPHOSPH8, MRGBP, MRTFA, MSH3, MSRB3, MTA1, MTA2, MTDH, MTX3, MYBBP1A, MYDGF, MYL6, NBAS, NCAPD3, NCAPG2, NCEH1, NCLN, NDC1, NDUFA11, NDUFA13, NDUFA2, NDUFA5, NDUFA6, NDUFA7, NDUFAF4, NDUFAF7, NDUFB1, NDUFB4, NDUFB7, NDUFB9, NEDD1, NEURL4, NEXN, NF1, NFXL1, NGDN, NHERF2, NIPBL, NIPSNAP1, NIPSNAP3A, NKRF, NME6, NOC4L, NOL10, NOL6, NOMO1, NOMO2, NONO, NOP16, NOP2, NPNT, NPR1, NSUN5, NUBPL, NUDT16, NUDT21, NUMB, NUP35, NUP42, NUP54, NUP58, OAS3, OCIAD2, ODR4, ORC2, ORC3, ORC4, OTULINL, OXNAD1, P3H1, P3H2, P3H3, P4HA1, P4HA2, P4HB, P4HTM, PAK1IP1, PALM, PALM2AKAP2, PBRM1, PBX1, PBXIP1, PCLAF, PCYOX1, PDCD11, PDIA4, PDIA5, PDS5A, PDS5B, PGRMC2, PHB1, PHIP, PHLDB2, PIEZO1, PIGS, PIP4K2A, PKP1, PKP3, PLCD3, PLOD1, PLOD2, PLOD3, PLP2, PLRG1, PNKP, PNN, PODXL2, POGLUT1, POGLUT2, POLDIP2, POLDIP3, POLR1G, PON2, POR, PPAN, PPDPF, PPHLN1, PPIC, PPL, PPOX, PPP1R10, PPP1R12C, PRDX4, PREB, PRKCSH, PROCR, PRP4K, PRPF38B, PSIP1, PSPC1, PTBP1, PTDSS2, PTGES2, PTGR3, PTPMT1, PTPN1, PTPRF, PTRH1, PUM3, PXDN, PXMP2, PYCR2, PYROXD2, QKI, RAB13, RAB22A, RAB27A, RAB34, RAB35, RAB3A, RAB5IF, RAB8B, RABAC1, RACGAP1, RAD21, RAET1G, RALA, RAP1A, RBBP6, RBM22, RCC1, RCC1L, RCN2, RDH13, REEP4, REEP5, RETREG3, RETSAT, RFC1, RFT1, RHOB, RIF1, RMDN1, RMDN3, ROBO1, RP2, RPN2, RPUSD3, RTN1, RTN3, RUSF1, RXRA, S100A10, SAFB, SAFB2, SAMD9, SAMM50, SARNP, SCAF4, SCAMP1, SCAP, SCARA3, SCD, SDC1, SDF2, SDR39U1, SEC11A, SEC22B, SEC61A1, SEC61B, SEC61G, SEC63, SEMA3C, SEPTIN6, SERPINH1, SFPQ, SIL1, SIN3A, SLC12A2, SLC16A7, SLC1A4, SLC22A3, SLC22A5, SLC25A4, SLC25A40, SLC25A5, SLC25A6, SLC26A6, SLC27A2, SLC29A1, SLC44A1, SLC44A2, SLC46A1, SLC4A7, SLC7A1, SLC7A11, SLC7A5, SLITRK4, SLTM, SMAP1, SMARCA2, SMARCA4, SMARCB1, SMARCC1, SMARCC2, SMARCD1, SMARCE1, SMC3, SMCHD1, SMIM13, SNAP23, SNAP25, SNU13, SNW1, SOAT1, SON, SORBS2, SPC25, SPCS1, SPCS2, SPCS3, SPECC1, SPECC1L, SPIN1, SPOUT1, SPRYD4, SPTBN1, SPTLC1, SPTLC2, SRP9, SRPRA, SRPRB, SRSF9, SSR4, STAG2, STBD1, STEAP3, STEAP4, STIM1, STX18, STXBP3, SUMF2, SUMO3, SUN2, SURF4, SUSD2, SUZ12, SYMPK, SYNE2, SYNJ2, SYNJ2BP-COX16, TACO1, TAP1, TAP2, TCERG1, TCOF1, TEAD1, TECR, TEX264, THBS2, THOC2, THOC5, THOC6, TIMCC, TMCO1, TMED10, TMED5, TMEM109, TMEM126A, TMEM205, TMEM214, TMEM263, TMEM33, TMEM65, TMEM97, TMPO, TMTC3, TMUB1, TMX1, TNC, TOP1, TOP2A, TOP2B, TOR1A, TOR1AIP1, TOR1AIP2, TOR1B, TOR3A, TP53BP1, TPRKB, TPX2, TRIAP1, TRIM3, TRIOBP, TRRAP, TSPO, TXNDC12, UBAP2L, UBE2G2, UGGT2, UGT8, UHRF1, UQCRB, UTP14A, UTP15, UTP18, UTP20, UTP4, UTRN, VAMP3, VAMP8, VDAC1, VMP1, VPS33B, VPS52, VRK1, VWA8, WDR43, WDR74, WDR75, WDR76, YBX3, YLPM1, YTHDF1, YY1, ZC3H11A, ZC3H14, ZC3H7A, ZDHHC5, ZMAT2, ZMPSTE24

Column: mmc2.xlsx-more_abund_in_Ni_than_Mi_filter-Gene_name
Genes (535): AASDHPPT, ABHD14B, ABR, ABRACL, ABTB2, ACAP2, ACAT2, ACBD3, ACBD6, ACOT7, ACY1, ADH5, ADI1, ADISSP, ADK, ADSS2, AHSA1, AK1, AKAP8L, AKR1C1, AKT1, AKT2, ALAD, ALDH1A3, AMDHD2, ANAPC1, ANAPC2, ANKRD54, ANXA10, ANXA3, ANXA6, ANXA7, APAF1, APIP, ARAP1, ARFGEF1, ARHGAP1, ARHGAP18, ARIH1, ARIH2, ARK2N, ARMC8, ASB6, ATE1, ATG3, ATG4B, ATOX1, ATP6V1D, BCAR1, BCR, BID, BIRC6, BKGD, BLVRB, BORCS6, BPNT1, BPTF, BRAT1, BROX, BTAF1, BTF3, BUB1B, C11orf58, C12orf43, C19orf33, C1orf50, C1orf52, C7orf25, CA13, CA2, CALCOCO2, CAMK1, CAMK1D, CAMKK1, CAPG, CAPN1, CAPN2, CAPNS1, CARHSP1, CASC3, CASP3, CASP7, CASP8, CBR3, CBX3, CC2D1B, CCDC93, CCDC97, CCNL1, CCNT1, CCS, CD47, CDC37, CDC37L1, CDC45, CDK11B, CDK9, CDR2, CDR2L, CEP43, CEP97, CFAP20, CFAP298, CFDP1, CHAC2, CHM, CHML, CHMP3, CHMP7, CHRAC1, CIAPIN1, CIP2A, CMBL, COG1, COG3, COG4, COG5, COG6, COG8, COMMD5, COPG2, CORO7, CPNE1, CPNE3, CPPED1, CRABP2, CRBN, CRIP1, CRK, CRLF3, CRMP1, CROCC, CSE1L, CTBP1, CTDP1, CTH, CTPS1, CTPS2, CTU2, CUEDC1, CWC22, DCAF1, DCAF11, DCK, DCTD, DCTN6, DDX11, DDX19B, DGKA, DHFR, DLGAP4, DNAJC7, DNM1L, DPCD, DPH6, DPP8, DPYD, DRAP1, DTD1, DUSP23, EEF1D, EPM2AIP1, EPS8L2, ESD, EYA3, FANCD2, FBXL14, FBXO22, FBXO30, FBXO38, FERMT1, FHIP2A, FKBP1A, FN3KRP, FNBP1L, FNTB, FRYL, FTSJ1, G6PD, GALE, GALK1, GALK2, GALM, GBE1, GBP1, GBP2, GCLM, GDA, GDI1, GEMIN6, GET4, GFPT1, GFUS, GGCT, GINS1, GINS2, GINS4, GLMN, GLO1, GLOD4, GLRX, GMPPA, GMPS, GNE, GNL1, GNPDA2, GOLM2, GON7, GORASP2, GOT1, GPALPP1, GSN, GTF2B, HABP2, HAUS7, HDDC2, HEATR3, HEATR5A, HEATR6, HEBP2, HECTD1, HECW1, HERC1, HERC4, HIF1AN, HINT1, HINT3, HMBS, HSPA1L, HSPA2, HTT, IFRD2, IFT25, IMPA2, INTS13, IPO11, IRF3, IRGQ, ITPA, ITPK1, JMJD6, JPT1, KCMF1, KDM3B, KIAA1143, KIF3A, KIF3B, L3HYPDH, LAGE3, LCMT1, LGALS1, LRBA, LRCH3, LTA4H, LXN, LZIC, MALT1, MAP2K1, MAP2K2, MAP2K6, MAPKAPK2, MAPKAPK3, MAPRE3, MCMBP, MEAK7, METTL16, METTL2B, METTL3, MGLL, MICAL1, MICAL3, MID1IP1, MIEN1, MIER1, MIF, MOCS3, MON2, MSTO1, MT2A, MTAP, MTMR12, MTMR6, MTRR, MUC16, MVD, MVK, MYO9B, NADK, NAE1, NAGK, NAP1L5, NAT1, NAXD, NBEAL2, NBPF14, NDOR1, NDRG1, NDRG3, NEDD4, NEDD4L, NFATC2IP, NFKBIB, NHEJ1, NHLRC2, NME7, NMI, NNMT, NOL3, NPEPL1, NQO1, NT5DC1, NTMT1, NUB1, NUBP1, NUBP2, NUDCD2, NUDT15, NUDT4, NXN, OFD1, OPTN, OSBPL1A, OSBPL3, OSGEP, OTULIN, PABIR1, PAF1, PAFAH1B3, PAPSS1, PBK, PCMT1, PCYT1A, PDCD2L, PDCL, PDE4DIP, PDXDC1, PDXK, PDXP, PEBP1, PEPD, PGGT1B, PGM1, PGM2, PGM3, PHKA2, PHKB, PHPT1, PI4K2A, PI4KB, PIR, PITPNA, PITPNB, PITPNC1, PLA2G4A, PLAA, PLEKHA2, PLIN3, POLA1, POLR2E, POLR2K, POLR2M, POLR3B, POLR3E, PPA1, PPIA, PPIL3, PPM1A, PPM1F, PPME1, PPP2R2D, PPP2R5A, PPP6R2, PREP, PRKAR1B, PRKCA, PRPF38A, PRPF39, PSAT1, PTEN, PTGR1, PTGR2, PTMA, PUDP, PXN, RAB3GAP2, RABGEF1, RAD1, RAD23A, RAMAC, RASA1, REL, RELCH, RFK, RIMOC1, RIOK2, RNF113A, RNF114, RNF123, RNF126, RNPEP, RPE, RRM1, RRM2, RTF1, RWDD1, SAC3D1, SAMD11, SCRN2, SELENBP1, SERPINB1, SERPINB8, SERPINB9, SGTB, SH3BGRL, SH3GL1, SHCBP1, SHPK, SMARCAD1, SMS, SMYD5, SNCG, SOD1, SPDL1, SPPL2A, SRI, SRSF2, SRXN1, SSU72, STAC2, STAMBPL1, STK38, STK38L, STRIP1, STXBP2, SUB1, SYNC, SYNM, TAB2, TACC3, TAGLN2, TARBP1, TBC1D13, TBC1D23, TBC1D4, TBC1D5, TBC1D9B, TBCC, TCEAL3, TCEAL4, TCP11L1, TDP2, TGM2, TIMELESS, TIPRL, TMSB4X, TNFAIP8, TOM1L2, TP53BP2, TPMT, TRAPPC11, TRAPPC13, TRAPPC8, TRIM21, TRIM65, TRIP13, TRMT10A, TRMT13, TRMT61A, TTC27, TTC28, TTI2, TUBA1A, TUBA1C, TUBA4A, TUBB, TUBB2A, TUBB3, TUBB4B, TUBB6, TUBB8, TUSC1, TUT1, TXN, TYMP, UAP1, UBA6, UBAC1, UBAP1, UBE2B, UBE2C, UBE2G1, UBE2K, UBE2L3, UBE2M, UBE2O, UBE2Q1, UBE2V1, UBE3A, UBE3C, UBE4B, UBR1, UBR5, UBXN6, UBXN7, USP13, USP24, USP4, USP47, UTP25, VAV2, VCPIP1, VIPAS39, VPS4A, VPS4B, WARS1, WDCP, WDR4, WDR44, WDR47, WDR54, WDR73, WDR81, WDR91, WRAP53, WRNIP1, XPO5, XPO6, XRCC4, ZC3H18, ZFAND6, ZFYVE19, ZNF503, ZNG1B, ZWINT, ZZEF1

Column: mmc3.xlsx-more_abund_in_M_I_than_M_C_fil-Gene_name
Caption: of infected and non-infected cells (Minf versus Mctrl; Figure 3C, blue parts; Table 1; **Table S2**)  Table S2. Comparison of the Protein Enrichment between the Magnetic Fraction of Infected Cells (Minf) and the Magnetic Fraction of Non-infected Cells (Mctrl) after Keyword Filtering (see STAR Methods), Related to Figure 3C, blue parts.For the full protein list, see PRIDE repository PXD012825
Genes (41): ABHD16A, ARHGAP5, ARL6IP5, ARPC4, ATP6V0D1, BET1, C11orf68, CDS2, COMMD2, COPZ1, DCBLD1, DOCK1, EIF1B, GNG12, GNG5, GOSR1, GPR107, IGFBP4, IGSF10, LRCH4, LSM1, NDUFAF4, NDUFB1, PHLDB2, PPM1B, PXMP2, PYROXD2, RAB11B, RAB22A, RFK, RHEB, S100A13, SCAMP1, SMIM13, SRP9, TMEM109, TRAFD1, TTI1, VAMP2, VAMP3, YBX3

Column: mmc3.xlsx-more_abund_in_M_C_than_M_I_fil-Gene_name
Genes (81): ABL1, ACSL1, AKR1C1, ANAPC1, ARID1A, ATAD2, BAZ1A, CBX8, CNN1, COL1A1, COMTD1, CPM, CREBBP, CTPS2, CUX1, DCAF1, DDX31, DDX51, DDX55, DPF2, DSN1, FASTKD1, FNDC1, GPC5, GTF2H1, GTF3C2, HIP1, IFI16, ING5, INTS1, KIF22, KLF5, KNOP1, LDLR, LIG3, MALT1, MAX, MED1, MIDEAS, MORF4L2, MVK, NAGLU, NOL8, NOP14, PIP4K2B, PITX1, PLCB1, POMK, PRAF2, RABGEF1, RCOR3, REPIN1, RPS19BP1, RSPRY1, SCAF11, SDAD1, SLAIN2, SMARCD2, SMPD4, SP1, SRFBP1, STAT2, SUGP2, SURF6, TASOR, TEX10, THOC1, TMEM209, TOR3A, TRMT2B, TSPYL1, UBP1, UTP6, VRK1, WAPL, WDR33, WIZ, ZNF346, ZNF384, ZNF638, ZNF787
